Paper: PMC9533028
Source: Rummagene, which extracts columns of genes from supplementary tables. Genes are given as human symbols even where the study used another organism, and not in the table's order.

Column: bmfh-41-149.nxml--Isolates
Caption: Moreover, all the isolates except G2 showed antimicrobial activity against A. niger strain STA9 (**Table 4**)  pH tolerance, NaCl tolerance, phenol tolerance, and antimicrobial activity of bacterial strains2G1G2G3G4G5G6
Genes (5): PRB3, GPANK1, CLIC1, BAG6, C6orf47
